Paper: PMC10920084
Gene lists read by software from the paper's tables and supplementary files (Rummagene). Names were converted to human gene symbols, whatever the organism studied; row order is not kept.

Column: MOL2-18-528.nxml-Table_1-Gene
Genes (20): MYO1D, MAGEA3, SERINC2, DSG2, PERP, CHFR, NCAM2, CYTIP, PDGFRA, ADAM23, PRXL2A, MS4A6E, NXN, AEBP1, ABCA3, GATA3, MEOX2, BEX4, SFRP2, PLA2G4A
